Paper: PMC13815760
Gene lists read by software from the paper's tables and supplementary files (Rummagene). Names were converted to human gene symbols, whatever the organism studied; row order is not kept.

Column: v1.xml-Table_2-Vertebral_level
Genes (6): C5, C2, C7, C3, C6, C4A
